Paper: PMC7147055
Source: Rummagene, which extracts columns of genes from supplementary tables. Genes are given as human symbols even where the study used another organism, and not in the table's order.

Column: 12864_2020_6669_MOESM5_ESM.xls-gstrip_mops2dgv_novel_EnsGenes2-Unnamed_7
Caption: reported, and were defined as novel CNVRs. Unique CNVR boundaries in the DGV cover 7**5**  Additional file 5: Table S4. Genes intersected by novel CNV
Genes (107): RFC1, PER3, MEMO1, COL21A1, HEPACAM2, CAMTA1, RORB, FIP1L1, DPY30, TTC28, PCDH10, YARS1, USP39, LNX2, PDE10A, ADAM2, WDR33, PRTFDC1, LDLRAD4, SRSF4, USO1, CSMD3, BTBD16, HMGN4, ARHGEF7, ZNF507, TRIM62, FOXP4, PSMG4, AOPEP, TSLIG3B, FHAD1, DPYSL5, SLC7A1, ATG13, HERC6, CHST15, GRIN2B, CORO2B, PMF1-BGLAP, RAD50, PLXNA4, ZNF621, GREB1, GNAI1, ELAVL2, SLC22A23, ZNF235, NRG2, CNTNAP5, PDE3A, SSH2, RCAN3, SNAI2, GALNTL6, ZNF408, SDK2, RELB, FHL5, SH3RF3, MTCL3, CSRNP3, TINAG, ATOH8, FUS, CDH8, CHIC2, ZNF609, PGC, CTNNA1, SCN1A, CAPS, PRDM11, RNF146, SPIDR, LRRC7, PPM1E, VMAC, SSRP1, SLIT3, ECHDC1, EFS, HNRNPM, TRERF1, KIAA0408, SCN9A, GCNT1, ERCC6L2, PMF1, FAM174B, DPF3, CCDC148, CEP97, PKNOX2, MLXIP, BICDL1, C2orf68, CPD, TMEM150A, LDLRAP1, AGAP1, MARCHF6, TNKS, FTO, MMP16, PPFIA2, TBC1D1

Column: 12864_2020_6669_MOESM7_ESM.xls-S6_A_Results_all_OMIM-Table_S6A_All_CNVR_intersecting_OMIM_genes
Caption: We found **7**  Additional file 7: Table S6A. All CNVR intersecting OMIM genes B. Novel CNVR intersecting OMIM genes
Genes (2413): SLC16A8, MMP2, BIN2, POLQ, LUZP2, POU6F2, DNAI1, FASTK, PHACTR3, PRB2, NDUFB3, LIPJ, VWA1, SCAPER, ERC2, CLDN16, HIPK2, NPM2, CLSTN2, CLCNKA, RALGDS, EHMT1, TFDP1, FANCD2, SAP30BP, TECTA, CNTN5, VMAC, PDGFRL, PPP1R9A, CEP350, CYP2D6, OGG1, DIDO1, SYT1, SH3YL1, BCL11B, TRIM62, NDUFS1, SSBP4, PTPRG, FSTL1, ZBTB25, TSPEAR, FBXO25, PIAS1, ACYP1, RXRA, GNAT2, GXYLT2, PCNX1, PHF2, NUDT1, CORO2B, SPRED1, ELL, ASZ1, ACSM2B, CEACAM1, FCGR2A, SEMA3D, CTDSPL, RET, FBXL14, CD81, PTPRT, WDR45B, ACTG1, LMF1, PARL, ASIC2, ZNF382, RNASEH1, RWDD2B, SPPL3, IGFL3, CMTM7, NADSYN1, COL1A1, KCNC1, OCM, CUEDC2, PTPRA, TACR2, CELF4, HOXC10, SHC2, EPYC, MRGPRG, SMG7, MGST1, SLC9D1, GRK3, GRAMD4, NAALADL1, MAPK1, LRP1, PSG6, PABPC1, CAMKMT, SNAP23, MGAT4C, TCAF1, SDK1, RASGEF1A, TPRN, HKDC1, P4HB, SYTL2, IL2RB, CDK11A, BMAL1, TTC7A, SLC26A7, SLC25A24, DNAH17, CETP, MRPS22, RERE, MNT, PLEKHG3, ARSA, POR, PSG11, FBXO41, CHD9, TRPM8, MPRIP, GTF2E2, MRTFB, PSG3, DOCK7, HBZ, LARP6, WDR25, ASCC1, GBE1, TPI1, ARF6, PLCL1, ITGB1, RGS10, ENTPD3, LAPTM5, BCAR1, RELB, ANXA4, MICOS10, BRIP1, GPI, ST3GAL4, UBASH3A, CYP2A13, CPAMD8, PTGR1, DHRS4L2, AQR, PRR12, SPINK4, HBG2, IFI16, TMEM150A, NLRP13, EIF3M, PTPRC, HRC, FCGR2B, MCM3AP, CD7, ARHGAP27, CERS4, SMARCD3, SPEG, TMEM204, RSL24D1, CCDC88C, SIM2, SETD2, ALPP, PLXNA4, SNX10, IKZF5, B4GALT1, RBMS1, COTL1, CACNA1I, ASB2, KIR2DL3, GZF1, NFATC2, IGFL4, ALKBH5, SUSD2, FBLN2, AACS, UNC79, ANAPC2, CDK5, GNGT1, IL4R, LYST, ADCY7, TRPM2, PPP2R2A, NT5C1A, ANXA9, ITGB3BP, TBC1D15, MEGF9, LAMC3, ZNF385B, CCNL2, L2HGDH, RMDN1, BAG1, RAC2, SYNDIG1L, RBFOX2, POTEE, SETD3, SLCO1B3, ATIC, RAD51D, CNTNAP2, SMAD4, LMO3, FKBP15, BSND, CYTH3, OPTC, CBFA2T3, GALK2, TRIM37, FBXO33, ZNF473, ABO, QTGAL, COMMD6, SLC6A17, ITPKB, KLHL7, RRP1B, SNX6, C1S, PACS2, LMNTD1, EXOC5, LRP1B, RBM25, KCNJ6, PTPRF, HHAT, UBE2E3, TJP1, ARCN1, ADAP2, NPSR1, ROCK1, PRPF3, SNRPF, PRUNE1, PCTP, CCDC91, CPT1A, SEMA4D, IFT43, PMF1, IARS2, SNTG1, FCN3, CFHR3, RAB14, PRKCH, IGSF3, FCGR3B, DPH5, COMT, POFUT3, ISCA2, LRRTM3, SRSF4, LEPR, ERC1, TRAF3, INTS1, TPSAB1, ZNF467, STARD7, MPDZ, SLC34A3, MAP4K5, DNAJC24, CAMTA1, ABCA4, PCBP3, KMT2E, PRIMA1, CDCP2, SPAG16, ACER3, KYAT3, TSHZ3, DZIP3, TENT4B, NCKAP5, NUP98, SGSH, FLNC, TEX19, CASP10, GEMIN2, MIB1, RHBDD1, WDR5, APOL2, CLIC4, C2CD2, ATAD3A, CRAT, RFX7, CA10, ARHGAP32, OTUB2, RHOQ, RAC3, MYO15A, HES4, PEAK1, UNC5D, BEST1, IMMP2L, MYO3A, ACTN4, VPS45, OTOG, CDIN1, SNX8, KRT33B, MAPK8IP3, SEPTIN2, CAPZB, ARID2, TBC1D16, ANKRD30A, COL4A1, NCAM2, RSPH14, CKLF, NAALADL2, ACVR1B, CDCA3, CDH8, IMP3, ZMYND11, PTPRO, ABHD1, JAKMIP3, ANO5, HECW1, TMEM65, ZAN, CASP8, DET1, TRAPPC10, USP15, ERCC6L2, RHBDF1, NDOR1, SLC7A7, SLC37A1, DOCK9, CHRNB3, WDFY4, GPSM1, MNDA, RIC1, SORCS3, MYO7A, PRDM2, PALS1, ENSA, CRTC3, SCGB2B2, UGT1A6, ACOT11, NPHP1, CKMT1B, CIT, INIP, RHNO1, KAT6A, RPS9, MIGA1, ABR, AGBL2, MARF1, PRB4, RHCE, PACS1, DCDC1, PI15, HAGH, SHF, CORO2A, TTF2, UMODL1, MYO18A, ZNF713, SEMA7A, CASP1, ST8SIA1, AKAP3, ITGBL1, PDAP1, MARK4, SNX13, CASKIN1, ANGPTL2, FLT3, HBG1, UPF1, SPATA16, MKLN1, RPP14, DLEC1, DNAH12, ATP2B2, TSSC4, VAMP5, TPH2, TRAPPC2L, TRPM4, RNF181, ZBED5, SESN3, PSEN1, PRDM7, CASP2, DAPK1, SLCO2B1, NFIA, ZBTB34, TBC1D17, SPTLC3, BDKRB2, ADAMTS14, SH3BP4, GCN1, GLYATL1, KNDC1, PSMB2, PML, SYNDIG1, PTPRN2, HDAC4, FOXN3, IFT140, ZNF264, KLF7, HUS1, GRAP2, JRKL, ACACB, CGNL1, AKR1B15, CHRM2, MYC, CDC14B, DDX19B, ERG, GTF3C5, MREG, EPB41L1, PPFIA2, WASF2, GBA1, PRKAR2A, SLC39A11, PCDH15, ZNF257, RBBP6, WDHD1, AKR7L, BNIPL, GPD2, GJB6, KIR2DL4, ANXA7, EPHA8, TK1, HACD4, ATP13A4, KLRC1, NEURL1, MMP20, UNC5B, TK2, NTF3, EPS8, TBL1XR1, ELN, GGCX, ZFAND5, JPH3, ATG13, TAF13, ZNF12, STRADB, GPR68, SPTAN1, TNFRSF10A, CACNA2D3, PPP2R5C, TTLL5, CLDN14, DPF3, DPYS, CCT7, BPIFB4, MFNG, CADPS, PSG7, KIR3DL1, STXBP4, DNAJC9, ICE2, GNA11, ZNF638, MMP7, SYT15, RHD, SLC43A2, GPATCH2, TIPIN, CR1L, HELZ2, HERC2, TAFA2, RABGAP1L, TBXAS1, PKP1, CCN4, RARA, GREB1, SPATA17, PSG1, VTI1A, RASSF3, FYCO1, UNC45B, LIPI, ADCY9, SORT1, VPS26A, CDKL1, TPK1, CHD2, IP6K1, EPB41, PLA2G6, PRKRIP1, IGF1R, EFHD1, SENP7, INPP5A, STARD9, FSIP2, DHRS12, NELL2, SETDB1, EMG1, PRELP, NEDD1, POMZP3, PRORP, STAMBPL1, GCK, HAUS2, CPSF3, ASAP1, SYCP1, LARGE1, MACROD1, PEBP4, RBFOX1, CLN6, ZPBP, PPP1R12C, PRKCB, ATL1, BORCS5, ENO2, MSH6, TJP2, CPNE2, FGD3, PAFAH1B1, SCAF11, AVEN, NINJ2, PTPRQ, KLRC2, AKT1, MEGF6, COL6A1, ARHGEF3, AQP1, MOV10, FGF7, ACOT7, AK5, MUC5AC, SECTM1, CALD1, PLEKHM2, CERS2, GPSM2, MACF1, ZNF18, TMX4, WNT5B, SNX20, RPH3AL, ROBO1, HS1BP3, HYDIN, ZNF267, RAB11FIP5, TPR, DTX2, U2SURP, NSMCE2, MEIS2, HAS2, EHBP1, VAC14, SLCO4A1, NOTCH1, ELAVL2, PIGX, DCLRE1C, GALC, ROR2, PEX10, ZMIZ1, NRG3, NELL1, RNPEPL1, OR5I1, TPM3, BAZ2B, IFITM3, FTL, TNR, SERBP1, RHOBTB2, GULP1, LAMP1, RLN2, SPIDR, CAV2, NTNG1, SLC38A4, PCNT, RNPS1, TNKS, DNAH2, WNT3A, VRK2, CYP2A7, NLK, PSMG3, KCNJ16, NINL, STAU2, CBX7, FOS, OR2W3, SEMA3E, SNN, GDE1, FAM168A, DCAF5, OR5F1, CTC1, PXN, PXDNL, PER3, IL34, SLC2A3, MUC20, MSTO1, FXYD6, ZNF92, ZNF644, NTAN1, PTEN, SMG1, ACAT1, DKK3, GNB3, PPP6C, ZNF175, STXBP5L, ANKRD11, NUCB2, C2CD4A, DENND5A, TMEM132D, BAIAP2L2, SYTL1, SULT1A1, RAMP2, DENND5B, OLFM3, ETS2, VRK1, CEP97, BCL2A1, ZBTB7C, CDH22, EFCAB7, BRPF1, GPER1, S100A9, PECR, MUC16, HARBI1, CERK, ITPR2, MAD1L1, TMED10, TP63, NCOA3, ARVCF, CAPRIN1, CPS1, HYCC1, FTH1, KLF9, UBE2V1, PAK2, LTBP2, ATP8B4, PXK, KDM4B, TFAP4, UPK3B, UGT1A4, ATP8B1, TMUB1, CATSPERB, CSNK1G1, ARID4B, GPR39, SYCP2, CIRBP, APBA1, ECPAS, TULP3, PTPRE, PHLPP1, BANP, RSPH1, PSG9, NIN, ACOT1, FMO5, RNASE3, TAF1C, GATAD2A, NFE2L3, RIN3, ADAM10, REEP6, PDE3A, PRKCD, CPXM2, SGCZ, DCTN3, APCDD1, CAPZA1, GPX7, LSS, CDK12, VAV2, ANXA11, USP10, OSBPL2, UBE2E1, NKAIN4, PAQR9, THSD7A, COLEC10, PTPRJ, ABCC1, WNK1, B3GAT3, NPTN, CARNMT1, POU6F1, SCD, PIK3CD, MIPOL1, ALPG, TXNRD2, ELF1, AGXT, ATF2, MECOM, ROBO2, MYOM1, DOLPP1, SIRPB1, ATP6V0B, EFS, ERCC2, CBLB, OR13G1, CRACR2B, SIVA1, SMAD3, ZC3H12A, HSPD1, SRGAP2B, PLAAT3, COL5A1, DDC, STOX1, FANCA, MNS1, DLGAP1, GPR42, TAFA5, CHIT1, PLEKHB1, SLC12A8, EXOG, ADGRA1, AGTRAP, SLC4A10, HUNK, STAT4, GLCE, STX8, SIK1, TSPAN3, SELP, NAV3, EAF2, SSRP1, ADSS1, AP1B1, FGF19, EPHA6, NUP210, TMEM38B, PLXND1, TASP1, ARHGAP44, ERP44, ADCYAP1R1, ADI1, GLYAT, MRPL48, TDRD5, PTGER2, HEPACAM2, BIN1, VPS13C, HCN4, SLC4A7, ZNF43, STRC, SF1, IFFO1, APPL1, CAMKK1, LASP1, NEBL, KCTD5, XIRP2, TTYH1, CTSS, EXOC3L1, MYH7, CNTNAP5, VSTM1, MAP2, H6PD, TNFRSF10B, CLCC1, AKR1B10, DLGAP3, MTCL1, BFSP2, LCN1, PAX2, LCE3B, DSTYK, ZPLD1, CHRNA7, KPNA6, TUBB4B, HMOX2, TBPL2, RLN1, LPP, COL3A1, WIPF3, LRRC4C, ASS1, HK1, ABCB5, PIGN, NFATC3, MXI1, ARID1A, NETO2, DAB2IP, TGFBR3, ATP2B4, ABHD17C, RTN4, ZNF93, BCAR3, MALRD1, SGF29, ME3, BIRC2, KRT6C, KIRREL3, KCNT2, CFLAR, GRIK3, MPPED1, CCDC78, CLDN12, BTBD8, DPYSL5, PDGFD, ARHGAP19, IL1R1, ARHGAP39, MTA3, LAG3, RALYL, COX10, CNTN6, WHRN, RHBDL1, SPTBN4, EDARADD, SLC8A3, CACNB2, GYS1, SLCO1A2, SCN9A, LILRB3, NTN1, KIF26A, CFHR5, GABRB3, NDUFS8, VWF, CTIF, FGFR2, TRIM16, ARID3B, VPS37B, NABP2, NRCAM, MIA2, FBXO7, SOX6, ANO2, SERF2, FASTKD2, CFAP91, ZIC5, DPY30, SCN3A, MSR1, MAP3K6, OTUD7A, LDLRAP1, MLXIPL, FOCAD, GGACT, IPO13, MAT2A, TEFM, PPP1R13B, AP3S2, RAB11FIP2, UBE2E2, RABL2B, DPY19L2, TTBK2, GSTT2, HERPUD1, INPP5B, UTF1, FOXK2, CD247, NDUFA10, DVL3, CCAR1, TIPE2, TBL3, CREBZF, RCSD1, PBX3, GPR3, CADM2, BOLL, HTR3E, ARHGAP22, MDGA2, SOX10, SLC6A15, GUCY1A2, DNER, MAP3K7CL, ZFAND6, NDRG4, MICAL2, GRIA4, LDHC, CAPN14, SIPA1L2, DENND2B, USH2A, NCOA2, SVOPL, PRKD1, GOLGB1, LHFPL6, LCE1E, CMIP, GFER, NRXN1, TBK1, EFL1, UCHL5, CNEP1R1, TMEM123, ZNF114, PTGFR, CIB4, PLA2G4B, MOB2, RGS5, HCAR1, MVP, MCM4, NDUFV3, RAP1A, DISC1, LYPLAL1, SH3GL2, NEDD8, DOCK8, ACBD5, INTS11, CDH20, CCDC50, CLK1, CFHR4, SERPINA9, UTS2R, PRMT2, IGSF9, USP5, ZNF23, SGK3, ARHGEF11, MED27, PREB, ASRGL1, NOVA1, QPRT, MYNN, PSMD14, DOCK1, ALDH1A1, CDC42BPA, ZFP30, PKNOX2, AAR2, GALNS, CPEB3, XPO1, PLSCR1, SAP18, CAMK1D, CEP20, PRTFDC1, DNAI7, EME2, ADD2, NGEF, BCHE, ABCG1, TP53BP1, MAN1A2, DNA2, KCNJ10, TPO, SKAP2, GATAD2B, CD36, MED16, TBC1D24, RPTOR, TMTC2, PHB2, ADGRL1, TMEM203, EEF2K, RNF168, MLPH, FGF4, FTO, PMM2, PDSS1, F10, CIB2, ATF7IP, ERI3, ABCA13, MYH2, GML, CALB1, PBX1, GADL1, DPP10, CDC42BPB, RC3H2, CPD, RPS6KA1, DYRK1A, SPSB3, KCTD7, UBE2R2, TNFRSF10D, PCSK6, HOOK3, VSTM2L, EPHA3, MEF2A, LMTK1, CES1, LIPC, LCE1D, PRR5L, KIF12, P2RY2, MAP3K21, EIF2D, GOSR2, NTRK2, APTX, LRFN5, ABCA3, MMP26, PPARG, RBFOX3, PYCR1, PARN, COL15A1, PTGFRN, DMRT1, ZDHHC23, ATG4C, PELI1, HNRNPA2B1, ASH1L, SEC61A1, KANSL1, SAXO1, RMDN2, TFEC, HIF1A, BAIAP2, MAPK3, SSNA1, RFX3, CLSTN3, HOXC6, SND1, TXNDC11, PRAM1, BNIP2, ALK, HIVEP3, SUMF1, CSAD, MAP3K2, IST1, SNTG2, SH3BGR, EN2, GPR132, IGSF6, GSTM1, UGT1A9, GNA14, PSG5, LDLRAD4, LSAMP, APBB1IP, IQSEC1, LMX1B, SERTAD2, PTPA, SERPINE2, SHANK3, IKZF2, UGT1A1, PRDM11, COL27A1, MICAL3, PPP1R3A, CRYZL1, POLD2, PRODH, ZNF100, ATAD3B, RANBP10, RAB3GAP2, PRKACB, CACNA1G, PMEPA1, JAG2, POTEA, DNAH3, MYO1D, UBE2N, TRAF1, CREG1, PID1, FERMT2, GOLPH3L, SMPD4, COLEC11, DCUN1D1, CHGA, SYCE1, EIF2B3, NME7, SEPHS1, POLR2F, USP7, PICK1, DNAI3, SLC15A4, CAPN15, TP53BP2, UNC13C, TMIGD2, CELF1, CIAO3, CUL3, RNF6, ETNK1, AHCYL2, MYH6, RUVBL1, RAB11FIP4, KCNMB2, AHR, GLIS2, ZNF423, FPR3, GTF2IRD1, CHST3, MTMR6, CCND1, CENPP, JPH2, KLHL1, CCNY, AGBL4, ACTRT3, CPA6, HLCS, ARAP1, ZNF618, NBEAL1, CNTNAP3, GSE1, GRIN1, CNTN1, PZP, EDC4, KCNH7, DEUP1, RPS7, SNX7, GNG5, TGM1, TNFRSF11A, AGPAT3, SRL, ALKBH1, TADA3, ATG7, LGALS2, RABL6, TLE1, ADAMTS9, KLRC3, RHOT2, KIF1B, ABCB1, TAX1BP1, SCUBE1, VAV3, LCN8, ZMYM6, MIP, CAMSAP1, PFKFB3, SHISA7, PNPLA7, DAP3, CTCF, LOXL4, CD46, ZNF219, RBM6, RSPO2, CEL, LMX1A, SRGAP1, ROR1, OAS3, MAPK8IP1, OCA2, MTX1, SSH1, BICDL1, APOBEC3B, CHST15, P3H3, SLC22A15, LSP1, KRTAP1-3, HSD17B1, BCL11A, ARHGAP29, FCGR3A, MAGI2, LHPP, CACNA2D1, NLRP3, PLEKHF1, ATP5MC1, APOL1, C12orf57, GALM, TTC28, CSMD1, NTMT1, ZNRF2, KCNAB2, TYR, IGDCC4, A2ML1, GRHL2, PCYT2, PRKCA, ACSF3, CD160, FCMR, ROCK2, MCF2L, TANC2, ZNF469, VPS16, NUDT14, NUAK2, CFTR, COL1A2, PSG2, AIRE, DIS3L2, TOX2, KIF7, MALL, FOXG1, RSRC1, TRIOBP, SLF2, CAPS, ABHD6, CSH1, MLXIP, ZYX, RFFL, CHRM5, GLS, COG5, ADGRB2, LHFPL3, SLC25A28, STK38L, SDK2, LMAN1L, CDH11, PPP1R1B, CD53, UFM1, CDHR3, PTPRD, CLVS1, ZNF260, SYT14, GCNT1, PIK3C2G, C14orf39, F7, ADARB1, GLI2, JAK2, NUF2, PARD6G, NRG4, GDAP1, DMRTA1, RAB11B, FHIT, RAD51, POLR1A, PKHD1L1, METRN, LTBP1, ITPK1, TUSC3, ESYT1, PTRH2, KIF27, HOOK1, SIRT3, ITGA9, GNPAT, AGAP3, LTO1, KRT9, POC1B, RIMKLB, LMOD1, GDPD3, MLLT11, WDR7, CDC42EP3, SHTN1, RNF13, ESRRG, SPATA22, NLRC5, TDRD7, GNAS, MAPKAP1, EEF1AKMT2, CARD8, ORC5, ENTPD8, SLC7A1, ZBTB32, CDH13, CTTNBP2NL, RELCH, DUSP12, CEP192, SRP54, ADGRL4, LCE2B, ADAMTS17, MCL1, CRB1, NIPA1, PODN, GYG1, RALGPS1, RASA3, SMOC1, CFHR1, LRRTM4, CDC50B, RNLS, STAU1, LGALS12, GNAI1, ITIH5, SLC38A6, CRCP, EFR3B, KLHL20, LRRK1, REXO1, ANK3, DNAJC1, TUBGCP2, KIF21A, SSTR4, EIF5, MTHFS, CIMAP2, TNRC6B, MAGI1, ZCRB1, CYP2B6, RNF2, ARHGEF17, ZFPM1, PATL1, ABCA8, RPA2, IFNA10, PSD3, SYNE3, COL11A1, LPGAT1, EPAS1, PAK5, SNW1, MGAT4A, NECTIN3, SARDH, NEIL1, TERF2IP, NLRP8, ELFN1, LBR, KLF13, IGLL1, PODXL, ST8SIA2, NUB1, KRT6A, KCNS3, CACNA1B, PPP2R5A, GTF2A1, IL32, B4GALNT3, CAB39, SBNO2, BCAS3, SHC3, LCE2C, BMPR2, AKAP1, VWA8, ASTN2, SIAH1, SPSB4, ALCAM, CRHR1, SERINC4, PATJ, PROS1, KCNC2, RNF139, TBC1D5, ARL13B, FAS, DEPDC1, PDE2A, CFAP53, MACROD2, ZNF695, KNG1, PELP1, ACOT6, CPSF2, TRPM1, CPLX3, VPS26C, KRT8, POT1, EEA1, PCDH8, HAT1, LEKR1, TMEM132E, RPGRIP1L, CARD16, SHISA6, REM1, KRT34, RRBP1, IER5, LGALS8, AGO3, PRSS3, PAM16, TSLIG3B, SOX7, CCT8, PSG8, ENTPD5, STK17A, PDXDC1, AHNAK2, GPR26, SIPA1L1, SCAF4, FBN1, FOSB, CDKN3, LNX2, PYGL, MICU1, EIF2B5, VWA3B, ABCA1, SEPTIN14, CRYL1, KCNK13, CACNA1H, ERBB4, FUS, CYP2F1, CEP170, PLCL2, HNRNPC, TRAK2, NOD1, AMPD3, RUNX1T1, WDR12, FGF3, FEZ2, NDUFAF6, PYCARD, MARCHF10, MTMR4, COL6A2, PPHLN1, ST6GALNAC2, TNFSF13B, MMP25, APBA2, TSC2, LPCAT2, VPS13A, MATK, ZNF254, WWOX, ACOT2, TWIST1, HRH1, TDRD9, ADARB2, MMP15, HEATR3, RBMS3, NTRK3, CR1, BAZ1A, MT1X, PRRX2, BCAT1, CD151, RPS6KC1, RCAN3, LINGO1, TMEM17, NKD1, ZNF804A, MGAT5B, TRAF7, TTPA, ST8SIA5, GSTM2, RAP2A, PEG3, SLC30A3, ACSM2A, IGSF11, DOCK5, EPS15, SMYD3, AJAP1, RASAL2, SLIRP, POFUT4, CTNNA3, SLC8A1, GLDC, MYH10, VMA22, FADS3, WNT7B, GPRIN2, SRSF5, EIPR1, PUM1, TRMT5, CYP4A22, PSTPIP1, TAF5, ZNF14, CDCA4, UVRAG, PRDM15, MCOLN3, GBP2, ADA, CNTN4, PTDSS1, MCEE, METTL9, STIM1, ANKRD30B, SFXN5, ACSS3, CYLD, NTHL1, EML4, PPL, CNPY1, IL36B, SHB, APOBEC3G, ADSS2, SOD1, WDR72, MAMDC2, PANX1, MRTFA, LEPROTL1, TRIM5, RAI1, CNTLN, CLMN, RBM19, ABCA6, SLC4A2, MYOM2, RNF216, FARP2, APOBEC3D, ODR4, PKD1L1, YARS1, HORMAD1, MTRF1, SMAP2, YY1AP1, MAPK1IP1L, PANK4, SEC23A, ARHGEF4, ANXA1, DOCK3, TACC1, SRGN, CLYBL, ACAA2, NFAT5, USP44, SS18L1, TXNL4B, NFATC1, ATP6V1D, DPP6, NSMCE1, NKAIN3, FGGY, HVCN1, L3MBTL4, PSG4, CALCRL, SUSD6, ATXN1L, C1R, CSMD2, WNT2B, DDRGK1, TG, FNBP1, SETBP1, CRYM, ERCC1, ARL6IP6, EMX1, LRIG1, GALNT18, GRM8, AKR7A3, SLFN5, SLC12A5, TNS3, BUD31, WBP1L, TM2D3, DPH1, CSGALNACT1, ZNRF1, ATP2C2, PSPC1, GATA6, ATN1, NCK2, LRIT1, IL33R, PSMA7, GLS2, KRT85, DNAJC6, RORA, PLCE1, CFAP418, RPL28, MYEOV, RNF135, ITGB4, MORF4L1, AMY2B, UBL3, ZBTB20, DBH, ATRN, SHANK2, LOXHD1, TBCD, FANCC, PKN3, CUX2, CALN1, SEMA3A, CKM, NPRL3, OBSCN, GH2, PLSCR4, RUNX1, CALCR, WDR4, XRN2, DNAJC15, DNAH14, GABBR2, DENND1B, WEE1, KIF1A, VIPR2, AXIN2, PPP1R12B, PLCG2, QSOX1, IFT57, RAVER2, CHD8, RAD52, ATP11A, EML1, SHOC1, TOP3B, CABIN1, THADA, AKAP13, DSCAML1, TNFRSF13B, DHRS4, SRMS, S100A7, ECE1, PPM1B, ARPP21, TP73, YY1, OPCML, EGFR, CHFR, ARRB1, TMPRSS2, ZNF16, WDR59, DNAAF9, ARHGAP33, FSIP1, SERPINB4, TMED5, ACER2, SOAT2, SPRN, ARHGEF7, APOBEC3F, TCF4, PACSIN2, MAFG, SCIN, DDX25, IFNA7, REL, NLGN1, ACR, PDE4DIP, FGD4, PARK7, IFT52, ANO10, CDK14, CASP9, AGTPBP1, ROBO4, RGR, SNAPC4, ZFPM2, THSD4, TMEM120B, HSF2BP, FMN1, ASIC3, GET1, PRKG1, PRMT3, CPNE3, MICU3, ABCC3, PCNX3, PARD3, TANGO2, TUBA8, GTF2A1L, TSC22D1, PNPT1, CARF, VSIR, COL7A1, PEX5, PLCB1, PRPF39, COL22A1, SOX5, FAM53B, TMA7, IQCB1, CRLS1, AK7, NOXO1, DAZL, IMP4, TFG, PIDD1, MRPS16, TCIRG1, KCNQ1, ADGRL2, PTPN18, PCLO, PTPN9, SLC2A13, MOK, TNNI3K, MTAP, DAG1, B3GALT5, MFSD6, MARK3, U2AF1, FXYD2, LY96, TPH1, HMCN1, KIAA0040, ST7L, NXPH4, MARCO, SNAI2, ADK, BRD4, USP39, HYPK, POMT2, PTH2R, TMEFF2, PWP2, AMZ1, COL13A1, PDC, LPL, PCDH9, KCNJ12, SCN1A, TYW1, GPR158, SPATA7, CNOT2, CLK3, CDC25B, CD101, C1GALT1, HTRA1, NPY4R, CDK1, CYP4A11, HPSE2, NUBP2, PTDSS2, SRSF11, HDAC9, LPCAT3, CENPN, ATRNL1, ADAMTSL2, GALNT13, ZNF235, SUGCT, PTP4A2, SLC41A2, COL24A1, DIP2A, TANC1, DRGX, GNAZ, MRGPRX1, SOCS4, DYDC1, SCAMP5, NFIB, TTYH2, TRPV1, CYP2E1, IMPDH1, SH3GL1, RUNDC3B, WDFY2, NEDD4, MLST8, PDE4B, ZNF99, PCCB, GRID1, MEMO1, EYA3, TBC1D22A, DMBT1, ZNF496, CCR8, SLA, SPG21, SEM1, STARD3, GOLGA4, LRRC7, ZBTB1, GSDMA, NUMA1, MBD2, FUT8, UGT1A7, CXCR6, VAMP8, GFI1B, PAG1, NAV2, PHACTR4, DLG2, CDH23, PFKP, IPO7, SEMA6D, UBASH3B, ACYP2, PKIG, PAN3, ACAN, CFHR2, ATAD5, RDH11, S100PBP, TRAF3IP3, MAP2K5, TRHDE, FOXP2, ZNF609, FGFR1OP2, TNN, AP4S1, HBM, SUFU, PRB1, RCN2, RAB6A, CEP290, GAS6, PPP1R12A, MRM2, LAMA1, KCNT1, USP12, AGMO, C1RL, CADM1, AP2A2, TRAPPC9, TMEM18, B4GALT2, RAF1, RPS13, IKZF1, CENPT, CDC73, ADAMTS20, FGF12, PTN, SPATC1L, METRNL, SEPTIN7, SLC25A30, TRPM3, KHDRBS3, MX1, NYAP2, PHKB, ATP6V0D1, CHORDC1, MGMT, GBX1, IQSEC3, CST1, TCF7L2, CHL1, CSPG4, MUSK, CHODL, SAPCD2, ATP1A1, IDH3A, PRC1, PLCB4, KTN1, PREX1, MYH9, CTSH, CSMD3, TRPV3, MAFF, GOLGA8A, BNC2, PIP5K1C, CYP4F12, ABI1, IQCJ, CYP2S1, NBAS, COL4A2, ULK4, TMEM231, ATP9B, TMPRSS15, RAD51B, MTA1, TMEM70, EXOC6B, DYSF, CNIH4, ATAD3C, MALT1, HTR3C, PSMC1, CCL19, GRK2, PIEZO2, MEGF11, PIK3CG, GINS1, CRYGN, PKNOX1, TXNDC12, CNBP, CTNNA2, USP34, SLC25A12, RIMS2, GRHL1, ZNF443, GLIS1, BLOC1S2, TFPI, C1QTNF8, EVL, ITSN1, FFAR3, HOMER2, MYOCD, GCH1, MMP8, ZNF408, OSBPL10, RABGAP1, CDH4, SACK1H, ZNF468, DNAAF1, HSPA6, FBXO36, ROM1, PAX7, SLC16A12, RBBP8, ADAM2, PTPN6, RNASE9, KCNK2, DGKB, DOK5, KATNIP, CACNA2D2, DMXL2, CLCNKB, VASN, LCE3C, BIRC7, RGS3, PDPR, ATRIP, PPFIA3, LRP8, UEVLD, YKT6, PSKH1, KIR2DS4, PRKCE, PRDM16, RPN2, SPSB2, NCOR2, DLD, RGS2, LARS2, GSK3B, TCAF2, ASPSCR1, SLC29A3, ALDH1A2, RORB, WDR20, TRAPPC12, BIRC3, NUTF2, ESCO2, GRIP1, TOPAZ1, ALDH16A1, HIC1, CNOT4, KRT20, MPP7, TCF20, DCXR, CRTC2, RPH3A, QTMAN, TANK, PPP1R15B, GABARAPL2, MYH1, CPNE4, TMEM108, DSCAM, NOXA1, TCF12, TRAK1, NOTCH2, NEGR1, PDZRN4, NLRP1, MBTPS1, SNAP25, GPHN, SPTB, GPC5, CCDC136, NPC2, CNTNAP4, PEDS1, TOX, HS6ST3, SSH2, TBX1, MERTK, KANK1, ABL1, MEST, CLEC2B, SUPT16H, NDUFA8, BTRC, TGFBR1, PSD4, AGBL3, NRXN3, TOMM20, FARP1, KIF21B, LRRFIP1, MRPL42, ASAH2, PHF20, KIF26B, PTK2B, BIRC6, TP53I3, ANKS1B, PPP4R4, JAK1, FUBP3, DARS2, DNM3, PUM3, DHTKD1, PDE3B, SPATS2, MAPKBP1, UGT1A10, MMP16, SPIRE1, MNAT1, IL7, PGA4, SFSWAP, CROCC, PTGS1, PSMC2, RPAP2, PLPPR4, MYRIP, DHPS, CHST5, TECPR1, GALNT17, DPYD, BEAN1, SERPINB11, SACK1G, KPNA7, AFF3, HNRNPM, ATP10A, NSMF, REG4, TIAM1, TOX3, DIP2C, STXBP3, PIGQ, HSPG2, CORO1C, LINGO2, PLA2G4A, NUCKS1, GNB1L, ARFGEF1, NOS1, AGMAT, NFKBIA, ZNF461, PRR4, NAALAD2, TIPE3, CLTC, KCTD3, ADAM9, AMBRA1, ANXA2, ACTA2, TCF7L1, AVL9, NTN3, INF2, AGK, GOLM1, GALNT14, CDK11B, VCPIP1, ADIPOR2, GLI3, ZNF365, EHD4, WDR26, DNAJA3, IL18R1, DLC1, SLC2A14, CSNK1E, PRKAG2, AGAP1, ZBTB6, FASTKD4, USP25, RBP5, TMCC3, ELP4, NOC3L, SPPL2B, ECD, INSIG1, ITFG1, KPNA1, SERPINA5, LPIN2, NBEA, SPDYE1, DGCR6, KCND2, ARHGAP5

Column: 12864_2020_6669_MOESM7_ESM.xls-S6_B_Results_novel_OMIM-Table_S6_B_Novel_CNVR_intersecting_OMIM_genes
Caption: We found **7**  Additional file 7: Table S6A. All CNVR intersecting OMIM genes B. Novel CNVR intersecting OMIM genes
Genes (213): CENPP, TRIM62, ABCG1, PDE4B, CD46, MMP16, BCL11A, SSH2, CPD, PYCARD, SLC4A7, GOLM1, KCNK2, DPY30, RCSD1, MRTFB, CDH8, ASIC2, NBEA, CARNMT1, PRTFDC1, SPTBN4, TAF5, NLK, RORB, NRXN3, NUF2, SLC6A17, HEPACAM2, PRDM11, RALGPS1, ELAVL2, BRIP1, CRTC2, CNTNAP5, BICDL1, MTMR4, ADAM9, MYO3A, CEP97, GCH1, APPL1, CORO2B, CLK1, SND1, PER3, DPYSL5, USH2A, KPNA6, PPP6C, LARP6, DYSF, PHLPP1, ZMYM6, ATG13, MTRF1, GPX7, GATAD2A, DNM3, PHACTR3, CHST15, FTO, FOXP2, ERG, DENND1B, CPS1, GRIK3, PDE3A, RUNX1, SPIDR, DPF3, CRYZL1, PLPPR4, CORO1C, PKNOX2, GZF1, ZNF235, TSLIG3B, MGAT4A, VMAC, NKD1, RELB, NFATC3, ROR2, MIB1, SCN1A, USP39, TBK1, RAD51B, ZNF609, SPSB4, SDK2, ROCK1, PTK2B, CHD8, ERCC6L2, STXBP3, ETNK1, SCN9A, FBXO7, GCNT1, ZFPM2, PPFIA2, GRIN2B, SCN3A, SNAI2, LDLRAP1, SETBP1, GNAI1, SLC7A1, CFAP91, KIRREL3, KCNT2, SLCO2B1, SRSF4, ITSN1, DYRK1A, KCNJ6, PTGFR, UBL3, MIPOL1, CSMD3, ARHGEF7, MECOM, RCAN3, ARHGEF3, IPO13, TMEM150A, ZC3H12A, EFS, LDLRAD4, LNX2, CAMTA1, AGAP1, MACF1, SLC41A2, TSHZ3, MBD2, IFT43, PTGR1, EXOG, TMCC3, MLXIP, RPGRIP1L, LRRC7, SERPINE2, ERI3, YARS1, MEMO1, ABCA8, ZNF408, GREB1, GALNT13, EIF2D, TTLL5, UNC79, SMG7, PLCE1, EMX1, AMBRA1, PLXNA4, CCDC88C, TBC1D5, CA10, GBE1, ZNF644, KTN1, TTC28, SSRP1, CDK1, UNC5B, CATSPERB, CPSF2, GALNT14, ROR1, KPNA1, DLGAP3, RAVER2, NTRK3, KCTD3, CNTNAP2, QTMAN, TMEM132E, TNKS, RAB11FIP4, MAPK1IP1L, FUS, UBASH3B, CIT, FASTKD4, ANK3, RRBP1, HNRNPM, RGS5, KRT20, SLC16A12, ADAM2, CUL3, CDC14B, SKAP2, TCF4, SMAD3, UBE2E3, ADCY7, CACNA2D1, CAPS, TDRD7, LRFN5, TMEM108, IL36B, PMF1, MICU1, CDH11
